Paper: PMC7788557
Gene lists read by software from the paper's tables and supplementary files (Rummagene). Names were converted to human gene symbols, whatever the organism studied; row order is not kept.

Column: mco-14-02-02205.nxml--Gene
Caption: We compared our results with those from comprehensive gene analysis of 71 ESCC patients (**Table III**)  Comparison between CESCC and ESCC gene mutationsEGFRPIK3CAKRASNRASBRAF
Genes (5): BRAF, EGFR, KRAS, NRAS, PIK3CA
